Paper: PMC10988303
Gene lists read by software from the paper's tables and supplementary files (Rummagene). Names were converted to human gene symbols, whatever the organism studied; row order is not kept.

Column: jcav15p2538.nxml-Table_1-Gene_symbol
Genes (19): PRSS2 PCTP ITPKA KDM3B CALCOCO2 ADCY2 ENAH TRPC4AP SLC36A1 FDXR STAR SLITRK5 SHANK1 SOX1 ST18 CLU ENPP2 SPINT2 PHGDH
